Source: Rummagene, which extracts columns of genes from supplementary tables. Genes are given as human symbols even where the study used another organism, and not in the table's order.

Genes (5): GPANK1 PRB3 CLIC1 BAG6 C6orf47
Column: 41598_2021_Article_83944.nxml--Grid_size
Caption: sizes, boundary elements, number of elements, time elapsed and error were considered in Table **3**  Grid testing for average Nussult number on hot surface (Ra = 106, λ = 0.52, ϕ = 0.05, Ha = 60, Ω = 500, and γ = 45°)G1G2G3G4G5G6

Paper: PMC7904796
